Paper: PMC11889158
Gene lists read by software from the paper's tables and supplementary files (Rummagene). Names were converted to human gene symbols, whatever the organism studied; row order is not kept.

Column: 41598_2025_Article_92856.nxml-Table_1-Number
Genes (10): ATP5PF F10 F11 F12 F2 F3 F5 F7 F8 F9
